Paper: PMC11099211 (part 1 of 2)
Gene lists read by software from the paper's tables and supplementary files (Rummagene). Names were converted to human gene symbols, whatever the organism studied; row order is not kept.

Column: DataSheet_1.xlsx-20_cutoff_filter_DESeq2_DEG-Feature_ID; DataSheet_1.xlsx-S1-10-Complete_S1-10_Contrast_DESeq2_analysis; DataSheet_1.xlsx-S1-32-Complete_S1-10_Contrast_DESeq2_analysis; DataSheet_1.xlsx-S1-57-Complete_S1-57_Contrast_DESeq2_analysis; DataSheet_1.xlsx-S1-78-Complete_S1-78_Contrast_DESeq2_analysis; and 5 more
Genes (1969): MAN2B1 ITGAE CCND1 HDAC6 TXLNA RRAGA PF4 ZZZ3 PLRG1 TBP CDK5R1 AMER1 RPL3L ENPP3 SELENON DERA CENPE STMN3 TOP2A MSN STRBP PEX11A ENO3 STXBP2 KNL1 CXCL5 RARS1 AMDHD1 PTPN12 LTB GABRA4 CCL24 TRIM71 MALT1 GTF2B ADNP RFNG CRK HJURP TP53 BSG MET APH1B ABCC1 ENPP6 SESN2 ITGB1 B3GNT2 ATF6 VAV3 ASAH1 VCAM1 PLA2G12A NDUFA9 INSIG1 KDM5A ADAT1 ARHGAP1 PAFAH1B1 F2R POLE2 PXN TXNRD1 EMP3 MTFR1 NSG1 NPM1 GXYLT1 NR1H4 SLC25A46 PLBD1 GNA15 EIF2AK2 ATF3 LAT MTF2 NR2F6 AGL FBXO11 PRKCA CDK19 PRSS8 TIMM17A HSD17B8 SELPLG KCTD5 PTGS1 CD4 OSGIN1 JUN H2AX PLEKHJ1 ARPC3 CAPG GET3 INPP4B APEX1 DUSP11 GPATCH8 SNRPB GDNF USP14 TMC7 PIK3R3 KLKB1 INPP5D GDPD5 PAICS SLC2A2 EI24 NUCB2 RAE1 SUV39H1 PRKAA1 PYGM MCM5 SF3A3 GSTA3 PPRC1 CDKN1A PLS1 SPTAN1 DLG3 NDN FOXA1 IGF2R PLCG1 FKBP14 SLC35B1 ADGRL4 AMH OXCT1 SRSF3 HSP90B1 FBXO7 RAD21 MINDY1 TAGLN EIF5 IDH3G MCM6 ACADVL PEBP1 HSD17B11 HDGFL3 CLIP3 LYRM1 LIG1 BPNT1 NDUFV3 AIMP1 UTP4 DAPK1 GET1 ZEB2 PWP1 PPP2CA SLC30A5 PDCD11 FAIM ITGB5 HGF SCYL3 PAK1 CREB1 HOXB3 PNKP ATP6V0D1 GSTP1 IGFBP6 RIPK1 SAMD9L GABARAP COL8A1 SATB1 CIRBP CHMP6 H2AZ2 H3C3 PRR15L NOLC1 CLTB GPC1 VPS4A TBC1D9B CEACAM1 FURIN CLPX SERPINE1 BAMBI TUBB4B ATMIN PRUNE1 GJC1 MYO10 APPBP2 ST7 VTN IMMT ISG15 NOL3 PBX1 EPHX2 LCP1 EPHA3 MX1 GNAS EXOSC3 INMT PSMD2 SMAD3 LAMB1 PGM2 AR TXNRD2 FOXO4 MBOAT7 FASLG EBP TTR FOXO3 CRY1 PSEN1 PSMD10 ITGA2B PLIN2 PSMA2 TRAPPC6A NIPSNAP1 SRXN1 SORBS3 EED NAT1 HMGCR COMT SOCS3 PSMD14 CRYAB KIF14 FKBP1A PRKX RFC3 DHFR NDUFB6 PRKG1 EIF3I COL6A3 TLCD3A MORF4L2 CHST11 SMC1A KIF26B DCK CYBB DCTD OPN3 ATP1A1 UFM1 MAP4K4 SYK ABCC9 KLHDC2 TCP1 TK1 NUFIP1 APOE FGG MYO1G PSMB8 EZH2 FGA NUF2 ISOC1 TRIAP1 GTPBP8 GNB1 SNRNP40 AMDHD2 MAPKAPK2 PPIA ERBB3 COPB1 SGCB IDH3A UBE2A TRIB1 TUBA1B AP2M1 TESK1 NEIL3 ME1 PPOX CYTH2 DYNLRB1 VGLL3 STX16 C1QA ARMCX2 NUP37 CACYBP RAD54B ITGAL NVL ASS1 SKP2 BANF1 MYL11 MTNR1A CCL7 ADAM10 ACTA1 PTPRF GSTM3 DNAJB1 BLCAP PTGER1 APBB2 SRSF1 CELA2A NHERF1 TRAP1 HDAC2 PHPT1 PKIB GPX1 SRP14 CSNK1A1 UPP1 CNKSR3 PARP2 HOXA10 MSRA PSME2 CD55 CPNE3 XDH H3C1 SPRED2 TDRKH POLE NPC1 TSKU ACAP1 MYL12B SYNCRIP PRKCD ASCC3 RAB4A ZBP1 ATP5F1E IFIT3 FAH PARL SUMF1 EIF3G LPIN1 SYPL1 PTPN1 FCER1G ELAC2 NUP133 POLR2D DUSP22 PRMT5 TNFRSF17 MBOAT2 SOD2 SNX6 RSAD2 SPCS2 DMGDH RNF167 PBK CYP51A1 SCAND1 FAP DDX39A COPS5 NFKBIB TMEM109 ABL1 TGFBR2 MAOA PRC1 MAPK1IP1L AARS1 PCOLCE MRPS2 DIS3 PCBP4 DPT NRP1 PIH1D1 MMP14 GSR TGFB1 RIPK3 OLFML3 HIF1A KDELR2 ERBB2 FABP4 NAP1L4 VDAC2 EIF4B CETN2 CHUK TBPL1 MYCBP2 NCK1 ADCY7 ST6GAL1 CIAO3 S100A6 IARS2 UGDH MLLT11 PIK3CA SGK3 FGF2 COL6A2 NR2F2 H1-0 LRG1 GRB14 NRAS ATP5MK ADI1 SNCA C8A FNDC4 DHRS7 CANT1 TIAM1 MT-CYB RRP12 NCBP1 ADGRG1 BAD IL1B TIMM9 NRAP DENND2D SWI5 CELA3B NFATC4 NR1I3 TOMM70 COL1A1 NCBP2 ECI1 VDAC1 UGT2B15 ALDH2 IRF6 CDH2 GPS1 KCNK1 RBKS TUBB6 PCM1 CEBPA FOXC2 CGRRF1 NFIL3 ENTPD8 RPS5 CDK1 TCTN1 HOXB6 CDC20 C2CD2L NDRG1 STK10 NCK2 WASF3 OXA1L DCP1B RRS1 BBC3 COQ8A TBX2 LDLR ATF6B MVP SERPINE2 B4GALT1 GNB5 PPARG FGF21 GRIK5 MAPK3 NOS3 HAT1 INTS3 CPSF4 CISD1 GFUS DDIT3 CEBPZ ARRDC4 MRPS18B MPI ATP6V1D RPS6KA1 DIPK1A TLK2 NLRX1 KLF2 GSTM5 RFC5 C3AR1 ARHGEF39 PPARGC1A CSNK1E RANBP1 NDUFB5 SASH3 PGRMC1 ANKRD16 TM9SF2 XPO7 SENP6 BLOC1S1 PHLDA3 SOX4 AEN ABCC4 USP18 GRIA3 VGLL4 ATF4 ARL1 GDPD3 DNAJB6 RBMXL1 DDX42 RFC4 FOSL1 MTHFD1L EVI2A IRF7 PLG MYL9 HLF SRP72 PFKP AGMAT MAST2 BNIP3 TCEAL9 NDUFV2 H2BC15 LCAT IPO13 RUNX1T1 AP3M1 ALAS2 TLR4 NACA COPB2 FMO5 ARSA USP7 VIM NFKB2 GBP2 CARMIL1 SLC1A4 SLC51B MMP12 DNA2 DTYMK KARS1 LAP3 SPTLC2 NGRN BGN UXT RPP38 GCLM THAP11 KIF5C EXOSC7 LRAT MEX3B NDUFV1 GAA ATP11B CLEC1B LTBR F2 TMPRSS6 BTG2 PTK2 ADRB2 NDUFS2 LSM3 SGO1 TRAPPC3 UGT1A1 SQLE ZDHHC6 ALDOA ABCD1 FGFR4 XRCC5 MVD FASN GUSB SDS SNRPE SYTL2 SLC27A1 DUSP14 SEL1L BORA MAT2A TICAM1 MTA1 BEX4 FKBP5 MAOB SLC22A17 HSPH1 ZWILCH DEGS1 ARF1 DUSP3 JMJD6 UBE2D1 DNAJC15 DSG2 NCOA3 HDC CLU ACOX1 RGS7 RTN2 MNAT1 RNF217 ILF2 GDF15 CNOT4 TXNDC9 SOCS1 GADD45B PMM2 ECD DNAJA3 SPR PIK3C2A SLC11A2 ATP6V1G2 VWF HSPB1 IFNAR1 TMED10 HERPUD1 SMAD5 ACTA2 CTTNBP2 EP300 GEMIN6 BCL2L1 TNFSF10 MAGOH SSRP1 LAMP1 TATDN2 RAN HOOK2 NCAPG2 MYBL1 GSK3B TNF PLCB3 GXYLT2 YME1L1 COL12A1 PECAM1 PAF1 CAMSAP2 SQOR MAP3K4 INHBA PRDX1 TYK2 TACC3 DAG1 CLIC4 LECT2 KEAP1 MIS18A NUP93 VASP CD44 CRELD2 ALDH6A1 YWHAZ MTERF3 LPGAT1 TCTA CTSD DAXX WAS TMEM97 ALAS1 PLAU KIF5A HSPA2 NARS1 TXNL4B CCNB1 ATP2C1 TBXA2R AAAS CTCF CHIC2 RAMP2 SMARCD2 DCUN1D4 ACAT2 NPRL2 THY1 BBS10 CHAC1 MSH6 DTL SOCS2 COL4A2 DPM2 SDHA P3H3 CD300LB XRCC1 MRPL12 E2F8 FGF1 UBR7 UGT3A2 TIMP2 LSAMP HADH AQP1 HSPA5 CD36 PRSS23 NCOR2 DCTPP1 BCL2L11 HSPA1L SLC27A2 CDC45 NME3 NUDCD3 CCR2 PRR7 PRKCH PSMC4 MTMR2 GPX4 PTPRC GIMAP6 NFATC3 CCNF GTF2F2 EXOG CXCL2 SAA2 ARHGEF12 C2CD5 DHX29 H2BC3 CNPY3 HOXB5 ISG20L2 SNRPD2 DAAM1 FDFT1 CRYZ TSPAN6 CDA MKI67 CCDC85B BRCA2 GALNT1 VAPB COG4 HYOU1 PIGF POLR3B FST CLTC SDC1 GNMT CCNG1 CASC3 RTN1 FABP7 CCL2 RBM22 STUB1 TERT RAD9A EPRS1 CHKA CSF1R ANXA7 IGF1R SLC37A4 SERPINA9 ADAM8 PDS5A SLC35A3 APOA1 CCR6 CEL GCLC MIF ATP1A2 BDNF NAT2 VAMP2 P4HA2 PRKACA TUBG1 PRKACB HPRT1 SNRPG ATP2B2 ANXA1 BUB1 TGFBR1 DMTF1 WDHD1 AASDH HIGD1A HEATR1 SLC16A3 ANKRD10 RNPS1 PCK2 STAT1 CLDN7 HAUS3 PECR RELA GULP1 ALDH3A2 ALDOC XPC IL1R1 DYRK3 TALDO1 MBNL2 YARS2 DDR1 LRRC41 CCN4 MAP2K5 HSD3B2 PXMP2 BID SMARCC1 MRPL19 CRP GPX2 SH3GL2 MRPS6 ARFIP2 IRS1 SH3BGRL3 HACD3 WDR3 METRN APCS SLC35F2 KRT18 H2AZ1 NMT1 ELL3 CD79B GNAI1 PRDX3 SERTAD1 GLOD4 SHB CRTAP LHFPL6 SUMF2 GART UBE2J1 PROS1 ATP5PO TLR2 ATP6V1C1 THRB VEGFA TOPBP1 MCM2 ANAPC2 PAK4 ATAD3A PDGFB CLDN5 LOXL3 KCTD10 LY86 ONECUT1 PLK3 CANX CAMK2G PLSCR3 IL36G FAS KRT7 ALCAM SNURF CREBBP AKT3 TRAF6 BRCA1 TNNI2 APLN AIMP2 UBE3B TSC22D3 SKIC8 PSMG1 G3BP1 FABP5 HAAO PRPF4 MAPK9 HNF1A TNFAIP3 TCEAL1 PAN2 ENG KDM1A SPDEF NSDHL TSPAN3 DSC2 RAD51B MAPKAPK3 PTGER2 IKBKB SGK2 ALDH7A1 ZG16 FOXC1 ERO1B TDO2 FMO1 POLR2C CEP57 TERF2IP RPA3 CRIM1 KIT NT5C HSD17B6 GGT7 KDM5B CHEK2 SPAG5 FEZ2 F12 GDF7 NDUFS7 IDI1 WIPI1 DHCR7 SLC30A7 PDIA5 ADCY6 SERPINF1 TAB2 BIRC3 COPA SMNDC1 CDC50B HJV COL1A2 ERH RCC2 S1PR4 GTF2A2 TLR3 FBXO22 CORO1A COG7 MICALL1 ITFG1 PSPH KRT19 DDX3Y ITIH1 LAMA2 GLB1 GRB2 MYD88 IKBKE BST2 NSUN2 TSG101 CHERP CUL1 ORC6 LMOD3 ARMCX1 RNH1 PRDX2 HMG20B CHN2 CYP2E1 BAG3 EBNA1BP2 COG2 ATF1 GADD45G ABCF3 PSMF1 CAVIN2 TPD52L2 PSMB4 ATP5F1A CNN3 VPS28 DPYS CASP7 PACSIN3 EIF4EBP1 PAFAH1B3 CMPK2 NFKBIE LMOD2 HTATSF1 SAA1 LOXL1 CDK7 RBM15B SLC25A14 CASK ST6GALNAC2 DKC1 SLC16A7 RRM2B ID4 TFDP1 SYNE2 ATG3 COL5A2 HSPA8 CIAPIN1 ELAVL1 ITGB2 ABCG2 PIK3C3 CCDC80 GABPB1 SOD1 EAPP ZFP36 RPN1 MBTPS1 SESN1 PPARD TENT4A ETV1 ELOVL2 LIPC RAD51 BAX CYP26B1 ATP5F1B STAMBP PHAX CCL3 LSR SACM1L RPS27A CTRB1 ARL4C NUP85 TIMP3 GATA6 PDHA1 PLK4 POLR1H PRAF2 GRB10 GOLT1B LGALS1 SUMO1 CTNND1 DYNLT3 NEB ECT2 SERPINA10 SHCBP1 WIPF2 STMN2 BECN1 IKBIP UBE3C WFS1 CLK1 CLK2 PRKAG1 PCBD1 HEXA SLC22A1 MCOLN1 ECSCR POR CCND2 HES1 DNMT1 FPR1 BPHL EDEM1 FZD1 CSE1L SPP1 TSHZ1 TCEA2 CXCL1 TAGLN3 TNIP1 CYB561 IGHMBP2 IL4I1 PSMB9 SPINT1 CD68 ALDH9A1 MCM7 ATP6V1F BCL7B NOP58 LRP6 PGLYRP1 MCM10 ECM1 LYN CEMIP2 SPC24 SLC47A1 HSD17B10 PIP4K2B RAB27A H2BC14 CYP7A1 TLE1 YAP1 PDIA6 KPNB1 ATP6V0B ZBTB20 P4HB USP1 STK25 SLC26A2 PPP2R3C PAPSS1 FOXJ3 PBDC1 MAPKAPK5 SAT1 CD86 WARS1 HNRNPA1 RPL22 KDR RPN2 CTSS ASPM CAB39 PIN1 CAMK1 ALOX5AP CASP8AP2 RAD51AP1 ATP1B1 MYBL2 RRM2 C8B LRPAP1 COPS7A NUP62 NOSIP SKP1 FBN1 IFITM2 SLC6A8 BIRC5 MEF2C IGF1 HSPB6 DNAJC9 CBR1 DRAP1 IER3 RHOA ITGB1BP1 IGFBP1 PIK3C2B DEPDC1 CDH1 ELOC AKR1B10 KLF4 DUT CDCA4 CHEK1 C1QB CCND3 ITPKC PARP1 ABCB11 FABP1 MAPT SCARB1 CREB3L3 PDLIM1 RBM34 SKIC2 PKIG PSMD12 CDH3 TMEM50A AADAT TEAD1 PSEN2 PPID BRMS1L SLC35A1 TDP1 MAPK13 RBM45 GSTZ1 PGAM1 ST3GAL1 ELOVL5 PSIP1 ABCB6 STX1A ITGB1BP2 ASPN UBQLN2 SH3BP5 IFNGR1 UQCRFS1 TMEM204 PIF1 TMEM176B SLC25A31 TCN1 RALGDS HMBS NCKAP1L CKS1B USP22 SLC39A7 YKT6 TSC2 TCF19 ACD MYLK TAX1BP3 SGPL1 ARID5B F5 DCLK1 CNDP2 SMAD1 PHKA1 CYP17A1 PSMD9 MCM8 DSCC1 EVL IFIT2 ETFB CNTF FCHO1 SLCO2B1 SUZ12 HSPA1B SLC22A7 CALU NME1 MEIS2 ACE NR3C1 CBR3 ALDOB MBTPS2 RCC1 SCN8A ADO SCCPDH HMGB2 SAR1B FPGS GNPDA1 SOD3 CSK E2F1 SMC2 HRAS TJP1 CCP110 TPI1 SRSF6 E2F2 RAC2 GNAI2 POLR1C OASL NR1H3 TBC1D10C BLM RUVBL1 GDF9 HSP90AB1 PFKL PDGFA GNA11 CEBPB NOTCH1 HNRNPH1 KLHDC8B CAV1 PDHX FHL2 MPZL1 EXOSC4 GRB7 LSS TBR1 PPP2R5E GLYAT SERPING1 HSP90AA1 AATF NR1H2 PANX1 IARS1 YTHDF1 GNAQ CASP8 CXCL10 ZNF318 CNN1 NET1 TIMP1 VAT1 FBXO5 ARPP19 GFOD1 PSMC1 DRD2 DUSP4 TMCO1 DNTTIP2 NR1I2 GHR CDC25B TCERG1 CERK CCNB2 HECTD2 EIF2B1 WDR7 NR2F1 DUSP6 HNF4A FKBP4 VPS72 AKAP8L GSTA2 HS2ST1 ESR1 ST3GAL2 STX4 CYP8B1 PHKG2 RHOJ GIMAP8 DMAC2L SLC25A4 GTF2E2 PLCXD3 ARHGAP9 RRP8 ACO2 COASY DLD CD40 H2BC13 TM7SF3 ISG20 HNRNPDL HOMER2 GBP3 PIK3CG IFI44 PRKAB1 DYNLL1 NKX2-2 HNRNPA2B1 GFPT1 NOTCH2 CSRP3 UGT1A9 RASSF5 SLC75A1 UBE2E1 ENO2 IGFBP7 PLK1 CENPK RPS6 SYBU DLL1 RASA1 RHEB BPGM ERO1A IQGAP1 TTC17 STAP2 ABHD4 GGH LIPA XPNPEP1 RRM1 SLC10A2 ELP1 KCNK6 NDUFB10 KAT2A CTH FASTKD5 RAP1GAP MCM3 ABCG1 SLC10A1 CIB1 CYCS EGR1 KLHL21 RNF125 GLI1 MBP ACADM HEXB PIGB ABCC5 DPY30 ABCF1 RASSF1 FRS2 GIMAP4 GAP43 TOPORS G0S2 BAAT PCCB SMARCA4 BACE2 ABCC3 CD74 WDTC1 SLC18A2 PAX8 ZW10 MRPS34 CEBPD EPB41L2 ADM STAT3 PANK2 POGK CS NDUFA5 KLHL9 TOMM34 HERC6 CASP3 UCHL3 STAR IGF2BP2 ELOVL6 SPCS3 LARS1 ANXA5 SQSTM1 HPN KRT8 PSME1 CCT5 TCF4 ARHGAP11A MAPK1 XBP1 HEBP1 DPM1 CAMP PSMD8 RAC1 CRKL GATA2 OAZ1 LEF1 TUBB2A GSTA1 EXT1 BLVRA ILK POLG2 PSMD4 PTPN6 TOR1A GALE LSM5 NEDD8 LCN2 SCP2 S100A11 RAB11FIP2 ETS1 CDCA2 NIFK CHTF18 LBR ZNHIT6 CLSTN1 ARHGEF2 ICAM1 ATF5 TM9SF3 SULT1B1 AXIN1 FN1 SLC25A16 ENPP1 NT5DC2 NAA15 DDIAS MYC EIF3C NIT1 SNX11 UTP14A BLOC1S2 BAK1 CHMP2A CD79A DIO1 ATP6AP1 RNASEH2A TTC36 ACSM5 CFH FYN PLOD3 DNM1 QPRT KLHL24 JAK2 PCDHGA1 CASP1 NUDT9 SOX17 BZW2 CXCL12 COL3A1 SFN CKM CCNC DNM1L MAT1A EIF3K BMP6 TYROBP KDM3A PDE6G FBXO21 SLC5A6 PLA2G4A RPS27L FLNA GOT1 PPARA NFKB1 NAP1L3 LGMN DNMT3A C3 ABCC2 CREG1 LYPLA1 EGFR TNFRSF13B EGF RPIA SMC4 SYTL1 SMAD4 HSD17B12 MRPS16 DDIT4 HTRA1 MRPS17 ASF1B TRIM13 AKT1 RBM6 UBE2L6 ZMYM2 RAB3A PTPRK PI4KA ZGRF1 BACH2 CCDC86 ALDH8A1 IFNB1 TWF2 BEX3 CD27 PDE4C BCL2L13 THBD COL5A1 DCTN1 AHR SUPV3L1 PUF60 MDM2 ABHD6 GADD45A USE1 SELL CALR LGALS8 SMC3 FAT1 BHLHE40 HSPA4L FBL NUP88 CALN1 ECH1 DCLRE1C SLC25A13 CDT1 PPIB CD48 MOB1A F11 MBL2 ALDH1A1 ATAD5 RIPK4 CDC25A SIRT3 PAK6 TFAM PRIM1 SYNGR3 KIF23 SDHB COMMD6 GSTM2 BCL2L2 EPN2 ST14 VBP1 MAPK14 HSPA4 HMGCS1 MYB ADH5 DECR1 RALA BNIP3L IL18 HOOK1 UGT1A5 PNP VAMP5 SERPIND1 TRIM28 CTNNAL1 SPIB SYT11 FANCD2 KIF20A DHDDS TIMELESS IDE STEAP4 SPAG7 PLEKHM1 CIDEC IYD RAI14 CASP2 ME2 CFD RAB11A DPH2 IL27RA KAT6A CCR5 BDH1 NRROS F3 CFLAR PRKAA2 DFFB HK1 PFDN4 DDX10 FGB MEX3D RB1 SSH2 ANO10 PTK2B MLEC PFN1 AGXT2 MCL1 PPM1D CD2BP2 PRKAR2B PPP2R5A UBE2D3 HSPD1 GRWD1 STAT5A LAMA3 PRKCQ MTX2 FEN1 FPR2 CETN3 CPT1B DBP SPEN FBXL12 CPSF4L CRYAA CAMSAP3 ACOT9 APOC3 FSCN1 MTHFD2 LSM2 PSMB10 TDG TUBA4A TIMM22 FABP2 SLC27A3 POLR2K AKAP8 P4HTM RPLP0 SELENOW RELB DNAJB2 ANP32B KCNK2 CTTN AGT PPP1R27 KNG1 HP CLEC14A U2AF1 PSMD6 MMP2 MBNL1 TIPIN ACBD3 IL13RA1 CCNH IKZF1 XIAP CALCOCO1 GPM6B POLB TSPAN4 HMOX1 STAT5B SPAG4 POLD4 CAT PPP1R13B ARID4B ARHGAP30 CYP1A2 UBE2T APP COX6B1 NCF2 NGB PTGER4 MPC2 DZANK1 RGS2 CCT6A ZMIZ1 CBLB IL1A EIF4E EIF4G1 UTP3 CHP1 DDB2 G6PC1 BIRC2 EPHX1 CAPN1 CAST HNRNPU MCM4 NPDC1 NFIB MKNK1 TES GLUL PYCR1 CDK2 FOS FAM20B ACADL ARNT RAB31 EFCAB14 MPEG1 TRIM2 NRIP1 HMGCS2 RALB PGR RAPGEF2 CDK6 CYP1A1 CHRNB2 PHKB SLA ACLY PRKAB2 PLSCR1 SLC1A3 ST3GAL5 GNGT1 NDUFA1 GLRX NFKBIA CPS1 NR4A1 PDLIM2 GBP6 TRAK2 PPIL1 DFFA SRD5A1 C1QC RNMT MRPL13 CDK4 HDAC1 F13A1 HELLS EML3 AFP E2F7 SLC1A2 IFITM3 MAB21L2 KLHL13 CYTH1 POLR1D CCNA2 MCUR1 APOA5 MAP7 COL4A1 PRCP JAK1 QDPR STMN1 SRRT PLA2G15 PINK1 RPA1 CENPF POP4 MELK CTNNB1 CSRP1 NCAPD2 CDKN1B OLIG1 ITPR1 PPIE SHC1 CPA1 IKBKG CSNK1G2 SRPX2 CYP46A1 RAD51C RPA2 POLR2I KIF18B SSBP2 HADHA ACMSD FIS1 TSEN2 ID2 TRAM2 FGFR2 PRKAG2 GAPDH C2CD2 ELOVL3 LSM6 IFI35 INSL3 NENF H3C8 FZD7 LUM MAFF IFIT1 INPP1 PYGL UBE2C RAB21 C9 NFE2L2 NHP2 TIMM17B SNX13 BMP4 CPSF1 IGFBP3 BRIP1 NDC80 LMNB1 GMNN TEK SEZ6L2 TRIB3 EGR2 NQO1 SNX7

Column: DataSheet_1.xlsx-S1-10-FDR_significance_only_S1-10_Contrast_DESeq2_analysis
Genes (197): ADAM8 CDC45 CRIM1 RNMT VIM LAMA3 H2AZ1 FGB HMGB2 FABP4 MYL12B MAT2A P3H3 TUBB6 SLC18A2 SLC27A1 ATF3 CREBBP LRG1 TM9SF2 PRC1 TMEM176B GSTP1 NPDC1 CEP57 PBX1 GSTA2 CBR1 FKBP1A PAX8 IGFBP6 NDUFA5 SPTLC2 DYNLL1 CDC20 GIMAP8 ASPM TRIM2 SLC22A7 APLN RAD51B SYTL2 FOSL1 CFH S100A11 SAA2 HMG20B FBXO5 ITGB1BP2 NDRG1 HSPA1L KCNK1 AKT1 RHEB ALDH3A2 COL3A1 SKP2 SYTL1 USP18 SPAG7 C9 BCL7B HSD17B11 PCK2 MBOAT7 KRT8 SERPINE2 F12 DDIT3 ELL3 CSRP1 GDNF CBR3 ERO1B F2 PIK3C3 CHST11 HSD17B10 PAK4 IRF7 GPX2 CD36 UBE2C PSMG1 AEN NQO1 GXYLT2 HSPA8 CCDC85B CIAPIN1 C8A CENPF APCS CRKL ANP32B CEBPB HP ADM UTP14A FOXC2 NOL3 ENPP6 PSMD8 SAA1 C3 CXCL12 TRAK2 NDUFA1 H2BC13 GXYLT1 PNP MMP12 INMT CD4 RCC1 DSCC1 TIMP1 TIMELESS VAMP5 NENF MCM6 WIPF2 RAD51 F5 LCN2 GADD45B EIF4EBP1 PIF1 NT5DC2 PLSCR1 STMN3 CAVIN2 NUF2 F11 SERPING1 H3C8 LEF1 COL12A1 CIDEC CCP110 CENPE MT-CYB ATP6V1D SERPINE1 LPGAT1 RASSF1 ILF2 MICALL1 DRD2 EPHX1 ASAH1 COL1A1 CTNND1 TOP2A SERPIND1 DAPK1 TRIB3 DTYMK ME1 ST6GAL1 ARHGEF2 ARNT MDM2 CBLB BNIP3 RPS27A STXBP2 INSIG1 CSNK1E F13A1 TMEM109 DYRK3 DEPDC1 MTHFD1L SNRPD2 PCCB IGFBP3 CCND1 PBDC1 ITIH1 HSPA2 GMNN PLAU DDR1 UGDH ADRB2 MAFF AP2M1 NEIL3 SDHB H2BC3 PYCR1 TACC3 ST6GALNAC2 CASP8AP2 TCN1 DMGDH

Column: DataSheet_1.xlsx-S1-32-Unnamed_10
Genes (741): PLA2G15 CHIC2 ASS1 SLC10A2 EBP GPATCH8 CREB1 CARMIL1 SLC5A6 AXIN1 ABCF3 GABRA4 XDH GLUL DDIAS CDK7 MAST2 EGR2 TBP LPGAT1 NHERF1 CDK6 LECT2 THAP11 GNAI2 RFNG BST2 ALDH3A2 H2AZ1 MELK ANP32B PRKX E2F7 SEL1L MLLT11 EMP3 APP GNAS KCNK2 VAMP5 MRPS2 TP53 CALR PMM2 YARS2 ASPM PSMD6 EPHX1 RPIA HSPA8 SCARB1 MTMR2 UBE2D3 SLC11A2 KLHDC2 SERPINA10 LIPC CCND1 HTATSF1 ATF1 MRPL19 NCAPD2 ELAVL1 PIK3C2B ORC6 SPTLC2 NPM1 FCHO1 GPX4 CRKL PSMD4 CD68 STAT1 RCC2 ALOX5AP VAT1 NUDT9 DAAM1 INPP4B AGXT2 AARS1 FGF2 EIF5 MRPS34 RALB UBE2C ADM PROS1 MRPL13 TUBA4A LCN2 ALDOA ONECUT1 NDUFS2 PARP1 DPM1 MAB21L2 GSTM2 RNASEH2A BNIP3L SRSF1 CFH ABCC2 KLKB1 ZFP36 HOMER2 MAOA ECSCR SAA1 PGAM1 TIMM17A ATF6B TTC36 CPSF1 GART MYLK RARS1 SUMO1 ZDHHC6 NIT1 SRRT SYNE2 MBOAT2 ENO2 MAPK1 UFM1 NRAS TCTN1 GUSB AGL RAC1 SAA2 RIPK1 PRCP MTERF3 SPAG7 FBXO7 DAG1 CDK1 ARID4B RBM6 SGPL1 GTF2B PSMB4 DFFB CRIM1 FAM20B ST6GALNAC2 CHRNB2 PDGFA BLOC1S2 H2AZ2 MRPL12 CYP1A1 LAMP1 TRIM2 WASF3 GDF15 BGN FPR1 PRDX2 MYL12B STXBP2 PAN2 MBNL1 ATP5F1A SYPL1 MICALL1 RELA PIK3C3 SQOR HAAO AHR SMARCD2 RNF217 PSMD8 TNFRSF17 NR4A1 ARFIP2 TUBG1 CAMK1 DCTD RHOA HNRNPDL ERO1A FABP7 H2BC13 FN1 TDG PSMD10 C1QC CANT1 CEBPD SRP14 RIPK3 HIGD1A SYT11 CALU TIMELESS CRYAA SLC22A17 HSPA1L TRAPPC3 HADH POLG2 AKT3 DYNLT3 PFDN4 MEX3B NACA GAP43 MCM3 C1QB EXOSC4 GGH SDHB ACADM LAMA3 CTNNB1 CPS1 CAT CXCL5 NARS1 GXYLT1 LSS GBP6 PGM2 TRIM71 KNG1 STK25 AKAP8 SMC1A SOD1 DLD SMC4 FOSL1 HOXA10 DDX39A PDLIM2 RAB27A PLCB3 POLB B3GNT2 SQSTM1 GDNF HSPB6 HOXB6 CHST11 CD86 SNRPG SMC3 CTSD DSC2 VAMP2 CEBPA UGDH TRAK2 PPP1R27 GABARAP CCDC85B WDTC1 USP14 BACH2 SHCBP1 STAT5B IGF1 SERPING1 PDHX MCOLN1 PPP2R5E TCN1 HIF1A TSEN2 ASF1B STEAP4 GIMAP4 SAMD9L LRG1 STAT3 SLC27A1 CREBBP MYB DDIT3 NENF MVP IL18 SH3GL2 PAFAH1B1 KDR RASSF5 CXCL12 IDH3A LEF1 SDC1 RPS5 PEBP1 FYN FOXA1 SYNCRIP SPAG5 ST3GAL1 DHCR7 HNRNPU EIF2B1 NFKBIA GRB2 ACOT9 NFATC4 NDUFA9 IFNB1 TRIB1 MPZL1 APCS RRS1 CASK CHMP2A RPS27A HEXA PSMG1 TIMP3 KAT6A SH3BGRL3 RAB4A ACADVL ATF5 INPP1 BECN1 GFPT1 AGT INSIG1 ARHGAP11A SLC25A31 EFCAB14 CRY1 ITGB1 MALT1 NVL HMGCS1 CDK19 ATP11B MLEC TUBA1B NR2F6 BLCAP FABP4 STRBP ATF3 CASP3 TMEM50A YAP1 PTGER1 ATP1A1 DDR1 ATP5PO PTK2B DCTN1 JAK2 BHLHE40 ADGRL4 NCK1 EIF4EBP1 BCL2L13 PLSCR1 LRPAP1 PLG SSRP1 CISD1 EDEM1 CDK4 ADAM8 MCL1 XRCC5 TMEM176B FKBP1A CHEK2 CASP8AP2 CCL7 F2 TYROBP SLC75A1 SRSF6 POLR2I MT-CYB CSNK1G2 ME1 PTPRF KDELR2 HAT1 PDIA6 QDPR CEACAM1 NFKB2 ADH5 HMGB2 TCP1 SERPINF1 KPNB1 KCNK6 FGG MPI CIAPIN1 KAT2A CAMSAP3 TBR1 SAT1 MAPKAPK2 NT5DC2 CNN3 LYPLA1 SDHA VAPB MAPK13 HDAC2 NEDD8 TAB2 SEZ6L2 MDM2 PDHA1 BAK1 TENT4A RALA EP300 STMN3 CCR6 PSMC4 FRS2 ATP6V0B JAK1 PTPRK PSMB9 CAVIN2 NDUFA5 LSM6 PRKAA1 TSG101 RAB11A ALDOB C3 ATG3 GIMAP6 SCN8A MYO10 FASLG RAB21 DNAJC15 ARHGAP1 PCK2 CENPF ANAPC2 PCM1 HACD3 HMGCS2 TCERG1 APLN ILK TRAF6 SLC26A2 HSPA4L CCP110 ANKRD16 RTN1 P4HTM NOSIP WDR3 P4HB PRR7 BNIP3 SNRPD2 MRPS6 CRYZ ATP6AP1 EIF3G SPP1 TALDO1 HSD3B2 BPHL NCOA3 CAB39 TMEM204 F13A1 CASP7 H3C8 SNRPB CCNB1 FOS VASP SCP2 TIAM1 RPS27L SOD2 MYCBP2 H1-0 CACYBP ZEB2 FPGS HSPD1 IKBKB CTSS TSC2 PEX11A GET3 CDCA4 NUDCD3 DPY30 TXLNA HSD17B11 CAPN1 CEBPB H2BC15 PGR SNRPE PNKP MYBL2 MAFF PSIP1 AMH CDC25B DMGDH IGFBP7 ATP6V1D RPL3L RBMXL1 POGK SPDEF CAV1 SPR DSG2 KDM5B SOCS1 MCUR1 STX4 BMP4 NDUFV2 H2BC14 HDAC6 FASN DEPDC1 MYL9 PHKA1 PDLIM1 PTGER4 NFATC3 CXCL2 SH3BP5 IFITM3 NR1H4 CLPX PECR SPAG4 ALCAM PNP RAI14 HP CCNH LRP6 LY86 USE1 DCLK1 NKX2-2 INMT NRROS RNH1 NOTCH2 PSMA2 NR1H2 EIF4B DPT CRP TIMM9 FGB VEGFA PRKACA PIP4K2B TRIB3 ADNP CD27 KRT8 ALDH8A1 GAA SLC30A7 SWI5 CYCS STAMBP LAP3 KCTD10 IFITM2 ACD UQCRFS1 PLCG1 VPS4A COPS5 KARS1 RNF125 AP3M1 NDUFA1 UBQLN2 NRIP1 ASAH1 DAXX RRAGA TATDN2 MAT2A RPA1 DYNLRB1 ABCB11 PPP2R5A GSTM5 SERPIND1 TXNRD1 CPNE3 USP18 ACAP1 NSDHL PLEKHJ1 ACLY DHX29 RB1 C8A C1QA CPT1B BMP6 NEIL3 GRB14 AKR1B10 UBE2T ITIH1 ADAM10 DSCC1 CHKA LBR ID2 DCTPP1 SLC1A2 AMER1 MTHFD1L IRS1 BLOC1S1 FBXO22 ATAD3A HEXB PHAX SRD5A1 NGB CFLAR LCAT F2R USP7 SELENON BIRC3 PTPN12 LDLR GNB1 CCNC CS BSG ARHGAP30 LSM2 FAS SESN1 LMOD3 NCK2 ALDH6A1 HJV SLC25A16 HSD17B10 LIPA CYP51A1 CFD HOOK2 FDFT1 PXMP2 BCL7B FBXL12 LSAMP COPB1 ELL3 TSC22D3 COG7 NDUFS7 RAN GMNN IL13RA1 HPRT1 GNAQ DCP1B DYNLL1 SUV39H1 DRD2 TOMM70 BPGM GSTA2 GDPD3 DPM2 ATP6V1G2 SYTL1 CASP8 CIDEC SHB RASA1 MYD88 UBE3C RUNX1T1 NEB HGF FGF1 GPX2 FCER1G GSTA3 CMPK2 ITGB2 UCHL3 MBOAT7 QPRT NFKB1 TXNDC9 RAD51AP1 STMN2 BID ITGB1BP2 CTCF CLIC4 KIF14 GXYLT2 IER3 SOD3 EIF3I NUF2 LGALS8 IGF2BP2 ITGA2B MSN SLCO2B1 ARPC3 IDE CUL1 MIS18A CDC45 KRT7 PBX1 ECM1 TIMP2
